Gene lists read by software from the paper's tables and supplementary files (Rummagene). Names were converted to human gene symbols, whatever the organism studied; row order is not kept.

Genes (1423): RAB42, BRD3, ITPRID1, CD40, MYL5, CENPU, GIMAP8, PGBD1, TMTC1, CORO1B, CHIT1, ASPNAT, TRHDE, PCSK5, TMEM140, SCN9A, CDCA7L, SYTL1, BTBD8, BAMBI, VCAN, KCNIP2, MARCHF2, SH3PXD2B, LGALSL, TDP2, GRINA, CAB39L, MAP4K2, TGM3, CADM1, GAREM1, PCDHGB3, ABCB9, GIMAP1, RNF44, TIMP1, ACP5, PPM1E, ABCC3, TNNI2, RETREG1, PGM2L1, SIRPA, NFE2L2, STMN1, HJURP, FHL1, NT5M, HIPK2, NPL, IL10, RAB6D, CIT, CLMN, ADAMTS15, NUAK2, IER5L, GPR68, OPRL1, BMP2, SNX24, TEX101, ZBTB46, HAGHL, PERP, CCDC22, MGAT1, FCGR3B, TUBB4A, MOBP, SLC24A3, CRYL1, RPL10A, CDC45, ORC6, EME1, EXOSC5, BASP1, ATXN7L2, TRIM65, MCM10, CYB5A, RTL8A, SLC31A2, CPAMD8, MND1, CYP4Z1, FCGR2C, DIAPH3, SYT17, ANGEL1, RNPC3, RAB4A, DCLRE1B, CDC42EP5, PRKCQ, SLC29A1, STAT5A, GINS4, MIMS2, MMRN2, TCP11L2, CAPG, KCNF1, ASPM, HBD, FOXN3, ZMAT1, RBP2, TUBB3, KALRN, RAB38, RBFOX2, LMNB1, STAT4, RBP4, H3C8, RPS29, SPATA6, PLXND1, FAP, MAN1B1, MACF1, LIPT2, BDH2, MSTN, GSTM4, AHNAK2, XRCC2, RAB40B, FCGR3A, UCHL1, ZNF704, ARL4C, TROAP, LDHD, PLEKHO2, CMTM8, TSPAN10, SIK1, GPD1, DTL, RAD51AP1, HMGN3, HERPUD1, ACSF2, RFC3, HTR7, CD72, SPC24, KLF5, KCNG1, TARBP1, CTSV, TCP11L1, ISCU, LIMD2, MLLT6, SLC29A3, COL6A2, RALA, KLHL5, CELF6, TBC1D2B, NEIL3, TCF19, KIAA1210, KRT79, JAML, ALCAM, INTU, GASK1B, PLCD1, NES, ACVR2B, RAB32, NDRG2, NUAK1, POFUT3, APOC1, RCBTB2, CELSR1, MXI1, PADI2, CR1, RNASE4, DOK5, MASP1, KCNMA1, FMO5, SLC44A2, FTH1, CAVIN1, RNF180, PRXL2B, LYSMD2, ZNF667, FCN1, DGKI, TNFAIP2, GGTA1, NUPR1, DESI2, OSCAR, CD99L2, CCNB2, KBTBD11, LGALS2, SLC31A1, TMEM74B, CUEDC1, PKD1L1, NUSAP1, NT5DC1, EDNRB, PTAFR, CLEC9A, CKB, ARHGAP24, H2BC26, MMP8, THOC5, MPDZ, SQSTM1, CSF1R, COTL1, FBXO33, DHX58, RNF135, DCAF4, HGSNAT, MAT2B, TNFSF15, GALC, SOCS3, ZBTB26, CDC14B, ALDH5A1, TPD52L1, MEGF9, ITGB8, IL10RA, MT1F, BRMS1L, BEX2, CTDSP2, SAMSN1, CTBP2, ITGAD, SRXN1, CPNE2, CFHR1, PCMTD1, CAMK1D, OSBPL6, AKT3, IPCEF1, PLEKHA5, ASB13, SELENOM, FAM20A, NCAPG2, RMI2, SETD6, HEBP1, FOXO3B, ABTB1, HEY1, MREG, RORA, ZNF713, DPEP2, ALKBH7, CDA, NEO1, NANOS1, IL16, PRKN, CERCAM, TSNARE1, GUCY1A1, MTARC1, TLE5, CD44, PARPBP, CST3, GAB2, MSC, PAOX, MAGED2, FECH, CAT, PDE6G, VWA3A, IRS2, MYCL, GLIPR2, VIPR1, DSCAML1, NEK2, EIF4EBP1, SLC24A4, SLC26A11, ZBTB42, ABCG1, RAP2B, KIF18A, PRSS21, PRR11, CYTIP, PIWIL4, GINS2, ATP8B4, SLC36A1, CCNE2, FLRT3, DNAAF10, NUF2, TDRD6, NWD2, ZBTB44, STAU2, SSBP2, KRTCAP2, GCLM, LY96, TGFBI, MT1H, PCDHGA10, ZNF711, VMA22, TACC2, SLC38A9, KYNU, PLEK2, LMBRD1, TRDMT1, GRK4, ARHGEF6, CLEC4D, ACACB, CENPW, RNF187, H2BC13, IMMP2L, KLHL24, SOX4, UNG, TMEM80, EGFL7, DNM3, CREG2, XPOT, NIPSNAP2, CPO, RASL11B, TK2, SEMA7A, PRCP, TMEM39B, ANOS1, E2F2, COX5A, ABHD4, ACSS2, CKAP4, MOGAT1, SH3PXD2A, LSR, PIK3IP1, SMPDL3A, H1-0, CNNM3, CTSD, EEF1B2, NUDT14, PFKFB3, CYGB, KIFC2, CTSA, ENTHD1, PTP4A3, PTPRM, NMNAT3, CD37, CTIF, NID1, CCNA2, USP46, CDCA8, NUDT17, IGIP, B4GALT2, TBC1D16, BEX4, APOE, LENG9, CA2, MT1G, ARMCX2, ALKAL2, ACKR3, ZNF554, TYROBP, RPS18, CCDC78, NINJ1, PPM1M, BLCAP, NDC80, CBX4, SLC26A7, GALNT18, PDCD4, KIF20A, CLIP4, NRP1, BEAN1, VMO1, KCNS3, SPSB1, SYNGR2, PBLD, PCGF5, TREM2, FLACC1, ADAMDEC1, ZNF487, DCLK2, H1-3, ARL2, H2AX, PECR, VAT1L, CTSK, RNF144B, LRRC37A3, PARVA, MOSPD1, ACAP2, TOP1MT, SLAMF6, HTRA3, HTRA1, NHLRC4, S100A8, EPB41L5, CLEC4E, HS3ST1, ERMAP, JAK2, PP2D1, EEF1A1, RFPL2, ACOT4, ACO1, DEPDC1B, RETREG2, CEBPA, THYN1, KLHDC8B, EPHX1, FAM89B, FAM111B, MFAP3L, HOMEZ, SUMO3, TSPAN15, POPDC3, EMP2, RTKN2, CXCL5, NPR3, SLC2A12, B4GALT6, MBOAT1, HTR2A, C1QL3, SUFU, PILRA, CDC6, FCGRT, NAP1L1, DHRS3, HSD17B11, TEAD3, TMEM150A, HEXD, TSHZ3, ZNF449, AMDHD1, DIXDC1, LILRB5, CCDC146, SVBP, MRO, GPX4, GATAD2B, FMO1, HPGD, GPR157, NOA1, MYOM1, REPS2, BCAS3, RHOBTB1, SQLE, DEXI, CCDC150, NIM1K, PTPN13, CLYBL, GLT1D1, FBP1, ITGAE, MGAT3, SYNE2, RAB6B, KIF2C, NECAP2, HYAL2, MXD4, PIK3C2G, BTD, FXYD7, IDS, HAMP, ZFPM2, CYP19A1, XXYLT1, KDR, SLC2A11, PIP5K1B, THBS1, SERPING1, NEK3, TP53INP1, PCDHGB6, CREG1, ADGRA3, IL1R2, CCNDBP1, ASAH1, MAP2K6, PCSK6, MIB2, H3C7, SLC25A23, MANSC4, SLC35D2, TRPV4, FLG2, FEN1, NR1H3, IL22RA2, PPM1L, CDS2, SLC39A10, GIMAP4, CYBB, BMF, GPR146, MMP7, LGALS9C, NMT2, RPS6KA2, PLD1, MAN2A1, EIF3L, RPL34, ALDH2, NME8, BICRAL, MEX3B, ITGBL1, PELI2, MACROH2A2, ARHGEF5, NME3, DMD, SIPA1L1, RBM38, CDYL2, SGO2, GJB2, CLEC5A, TSPAN4, ECI1, TREM1, DDIT4L, A1BG, H1-1, P2RY11, ACP2, CES1, ARRDC2, GABARAPL2, CD84, SORBS2, FAM110B, TUSC1, MAOA, MMP9, AK5, TMEM70, THRSP, MEX3D, FZD4, ZNF367, NINL, CTSZ, MT1A, FAM117B, ITM2B, E2F1, DAPL1, CIP2A, PCK2, CEBPD, AGPAT2, CENPK, PDCD1LG2, PTGES2, CTSS, CTTNBP2NL, SIGLEC15, SLC22A15, NCF2, APC2, CLEC7A, COQ8A, PLCB1, RAB31, AGPS, CDKN2A, CXADR, ARMC7, ASIC1, SLC66A3, COL22A1, APOD, BRCA1, BBS12, G6PC3, ITIH4, PTX3, TMEM86A, LCNL1, LRRC45, LIN9, SGCG, ZDHHC23, ISOC1, MCM2, UBE2E3, H3C2, IL17RA, RBP7, ZNRF1, APH1B, TRANK1, SEMA3A, NHLRC1, SEPTIN4, IL17RE, PARP11, RAD18, SLIT3, DYNLRB2, SLC4A5, BUB1B, CD163, TMOD2, LTBP2, KCNE3, KCNH7, TYSND1, LPAR3, TOR3A, CCDC39, PSTK, STARD10, ELOVL6, NUDT7, MELK, TPX2, DBP, TGM2, GRIN3A, SLC6A12, CRIM1, TBXAS1, TNC, CYP4V2, RAB11FIP5, CES4A, TM7SF2, AGA, IGF1R, SLC6A16, RPS24, EIF4B, SULT1B1, SERPINB6, MXRA7, KLHDC9, SLC48A1, MT1E, UQCR11, SEL1L3, POLD4, PEPD, FFAR4, KIF15, RNF128, SECTM1, KIF4A, KITLG, BIRC5, B3GALT4, CTSO, NCSTN, SEC14L1, SDC2, PLCL2, NAGK, ZNF521, NOTCH3, DCAF6, USP13, EPS8L2, SERINC5, WIPI1, SLC25A26, CTSB, PRSS23, RPS23, EEF2, DENND6A, ZNF560, EIF4EBP2, FILIP1L, KDSR, MPND, JAKMIP2, ANPEP, OLFML2B, IFI30, LAMP1, DCLK1, GALNS, GABARAP, FNDC1, TLCD2, PYHIN1, SLC4A7, HDDC3, MINAR1, LPCAT2, MYO15B, TMEM106B, LST1, MLLT3, KIFC1, MS4A6E, CLIP2, IQCK, SLC1A2, EPB41L3, SRGAP3, TARS3, UBE3D, CKAP2L, STAB1, ZNF385A, ZNF391, HADHB, ANTXR2, CA11, TMEM141, HBP1, TLE1, IVNS1ABP, MAN1A1, PLK4, CLDN23, SEMA5A, ZNF154, KLHL13, TPRG1L, ARRB1, HK3, MNDA, NOP53, TINCR, HAL, SLC28A3, HVCN1, PKNOX1, CABLES1, GCLC, BTBD2, FAT1, AIG1, ANO5, AKAP6, KLF13, CPEB1, AMN1, USP27X, CCNQ, PPIL6, ZNF497, ACOX2, KHDRBS3, TRMT9B, CKS1B, TJP1, ICA1, H4C3, CREBL2, MIS18A, SLAMF8, CSTA, AVPI1, ARHGAP11A, GABRA4, GNB5, KCNE1, GNGT2, ZNF254, NOXA1, GALNT5, TXNRD1, DACT1, ENPP3, HNRNPA1, TRAIP, RAB27A, POLQ, SLC27A1, MEGF6, KLF11, CCNB1, SDHD, CPM, PNPLA3, LTA4H, OAZ2, ZNF703, GCA, SPTBN2, COL6A1, NRGN, ANKRD50, PDGFRA, ELOVL7, SLC12A5, TMEM134, MIA2, SLC49A4, CMTM3, CITED2, IL18R1, SYNGAP1, SLC1A7, COL13A1, PBK, DIRAS1, DPP4, CDCA5, EXD3, APBA1, TFRC, CISD2, SMAD1, RILPL2, CLEC1A, KNL1, WFS1, DYNC2H1, GPLD1, PTGDS, PIM2, ZMAT5, FTCDNL1, CPA6, JADE3, HMMR, B9D2, DMGDH, GGH, CDC42EP4, BLOC1S3, TMEM37, SUSD4, GLCCI1, HS3ST2, HDAC11, TSC22D3, DCUN1D2, ACOT7, FABP5, HNRNPA0, TMEM71, MARCO, KCNJ5, FANK1, LCA5L, TK1, SLC9D1, RND3, ORM1, CA5B, HYAL3, RTL8B, VIT, RPUSD4, MCOLN1, LIPA, LARP6, AFMID, OSBPL1A, HTR6, DPYSL2, TNFSF4, ECHDC3, ETS1, ZFYVE21, SYNGR1, RPS9, AP4M1, FAM162A, BCO2, FZD8, RILPL1, ZNF285, PARVG, CILK1, PRKAR1A, CNOT6L, TTC8, DUSP16, FOXP1, ZBTB47, NECTIN4, CYBRD1, TSPAN2, JADE2, CDC25C, DGCR6, TRIP13, DPH1, PCBD1, CCNA1, MBLAC2, PRC1, INPP5K, LGI2, CYB5R4, RPL7A, MPP7, TMCC1, AMPD3, MCM8, CTSF, ZDHHC20, EVI2A, AP1S2, LILRB4, SRPX2, LIME1, DLGAP5, FCGR2B, PDK4, NUDT16L1, SAMD4A, LGMN, TSPAN12, CENPF, PDE7B, FBXO10, TULP4, MID1IP1, BIVM, POGLUT1, GPR155, MCU, ALOX15B, SLC27A2, RPL12, IGSF8, LSM11, PDE3B, CCNG2, IGFLR1, ST6GALNAC2, CD59, MMP15, NEK11, TMEM64, CAVIN2, KAT6B, ALDH3B1, FBXL20, RNF125, TGIF1, CDCA7, ZC3H10, ZCCHC24, BTF3L4, LINGO1, TENT5A, SACK1D, N4BP3, PCLAF, VAMP4, SLC16A5, NFE2L1, PKP2, SERGEF, PYCARD, C5AR1, ZWINT, TEAD2, CFAP184, ASB2, RARRES1, ATP6AP1, HLX, DNAJC12, TESC, FUCA1, ME1, KLHL42, FADS2, IGF2BP2, UNC5B, TRAPPC6A, GLB1, CRIP1, FBXL4, IZUMO1, RASSF4, CCNB1IP1, TDRD3, RPS8, RAPGEF5, RASGEF1A, CRISPLD2, RGSL1, DCDC1, PRRG1, CEP55, AXIN2, FSCN1, TNFSF12, AMER1, NHLRC3, P2RX7, IRF5, CIRSR, TSPAN6, MAP1A, CCPG1, ATP6V0A1, FCGR1A, RAP2A, MFAP4, GREM1, DHRS12, PAX6, SRD5A3, SPP1, TSPAN32, OXER1, SLITRK4, CAPN11, STRADB, HELLS, ABCC4, IGLON5, TSPO2, ALDH1A1, CDKN1C, CYP4X1, ASGR1, GRB10, ZDHHC18, PPP1R9A, TMTC4, HMCN1, ALDH1A2, H4C5, CLSPN, RNASE6, GLUD2, TMEM8B, SLC12A8, TCEA2, TMEM176B, FPR1, GFPT1, UBIAD1, COL23A1, YPEL3, ASF1B, SLFN5, GAS2L1, KLF3, IL18BP, JMY, MS4A14, TXLNB, ANLN, AGO4, CSNK2A1, DDX43, PIP4P2, ADIPOR1, TLN2, DHCR7, ITLN1, ARHGAP32, TBX19, NT5DC2, MT1X, ANXA9, FYRD1, SERINC1, DSC2, DEPTOR, HINFP, S1PR3, VIM, CNRIP1, TMEM183A, GPX1, SLC40A1, MB21D2, CYTL1, PIM1, SATB2, FBXW4, SP4, YPEL2, KIF3C, MS4A7, AKAP5, RHPN1, MYBL2, CD52, PLCG2, GLUL, PXDC1, LOXL3, H1-2, HSD11B1, MSMO1, H6PD, L3MBTL3, PAQR4, ANKMY1, TMEM151A, STS, NOP16, SIRPB2, DDHD1, HORMAD1, ENDOV, ADGRE3, KCNIP1, SEMA3G, HNRNPU, FTL, CDC25A, TTK, MYLK4, PGD, NUMBL, RPS3A, CYP7A1, ELOB, TNS2, ZNF277, ARL6IP6, KIF14, TCEA1, TLR5, ACTG1, TYMP, INSIG1, ZSCAN16, INKA1, LRRN3, PIMREG, PACC1, SYPL1, ZNF582, GNAI1, PKIA, CDCA2, TMEM176A, COMT, GCHFR, B4GALT1, GPNMB, SPTAN1, IKZF2, SELENOP, SCAMP4, SLC46A3, EXO1, NLN, MYO1B, CCNE1, CD28, LBH, ABHD14B, SH3YL1, SATB1, GPER1, HEXIM2, TMEM14A, DUSP7, SHISA2, MRC1, CYSLTR2, RHOQ, FCHO2, BEND3, PTPN21, TMEM178A, FGF13, H3C11, RENBP, CBX7, RPL5, MT2A, CPXM2, QKI, SGTB, TSKU, SLC34A2, BRSK2, MPZL2, H3C3, ABLIM3, SLC2A5, AP3M2, HES2, IL31RA, ABCA3, TMSB10, COL25A1, UNC93B1, NIPAL2, PAQR8, MLST8, FLRT2, TMEM158, SSBP3, TESMIN, ABAT, ARHGAP21, IRF6, SDC1, CRACD, BCL2L11, ABHD11, SLC4A11, PLBD1, SLC7A11, LRATD2, NPAS2, SERPINE2, BMX, GGACT, PINK1, CLDN15, MCM7, HSF4, FANCD2, BCAT1, H1-4, TMTC2, SLC6A7, TALDO1, IKZF4, GIMAP2, KLHL32, TOP2A, TPGS1, TPST2, TAF4B, SH3BGRL2, RTN2, SYCP2L, IGSF6, PLA2G4C, CCDC73, PGAM2, EPHB1, ARL16, HMGB2, PLOD2, PTGR3, PRNP, NPR1, UBL3, CLEC6A, KLHL21, RALGPS2, CNGB1, GJA5, INSM1, MEPCE, COL16A1, APCDD1, PROS1, LZTFL1, NCAM2, RNF146, RASSF3, SARDH, PCMTD2, TPST1, TRIM63, KIF11, ABHD5, SDC3, OSBPL8, HMOX1, IL1R1, TMEM130, KLK4, SLC26A4, SUSD3, CCDC92, FKBP9, SOSTDC1, CHIC1, GJB6, YPEL4, ESCO2, GCNT1, H1-5, PDE4DIP, SLC8B1, OBSL1, IL27RA, GUCY1B1, PBXIP1, TBCB, PMFBP1, DHFR, VRK1, ATXN3, SLC45A3, USP44, RPS13, NINJ2, ADD3, CD209, THBS3, DTWD2, NEK7, VNN1, AURKB, YPEL5, ZP3, CERS4, CALM3, DIPK1A, CSF3R, RPL35A, CFD, HLCS, FERMT2, CLEC12A, DLC1, GPC4, CBS, IDH1, GUCY1A2, SIRT5, JPH4, FCER2, ABLIM1, KCTD15, KDM8, ZNF581, TCF3, ADA2, MCM4, SOD2, CLVS1, CYB5R1, GLDN, AMFR, TOM1L2, AKR1C3, SLC8A2, EIF3E, CD1E, MKNK2, OPN3, CD81, VNN2, RECQL4, CCDC106, VAV1, CAVIN3, SOX12, PDZRN4, SCG5, TRPC1, MRC2, ANO4, SPON2, SAMD10, NHEJ1
Column: 41598_2017_5566_MOESM7_ESM.xlsx-Downregulated_genes-Unnamed_1
Caption: with the HSApos cell population (Figs 3 and 4A and Supplementary Tables S5 and **S6**)  Table S6

Genes (10): CD4, GGH, APOBEC3B, LOXL3, SAMHD1, ATM, MDM2, OAS1, FABP9, ADAR
Column: 41598_2017_5566_MOESM12_ESM.xlsx-qRT-PCR_primers-Unnamed_2
Caption: cT method. All primers used for qRT-PCR analyses are described in the Supplementary Table **S11**  Table S11

Genes (141): RTP4, CD101, HESX1, PSMB9, GBP1, MDM2, CTNNAL1, USP18, TYMS, IL16, HSPA1B, CLEC5A, XAF1, COLEC12, CXCR2, H2BC5, CDKN1A, CCL8, GADD45A, ABCA6, DDB2, ZWINT, TRIM22, FDXR, NET1, RSAD2, DSE, ISG15, TOR1B, DHFR, IFI44, TSPAN13, CCR7, DTL, AXL, APOBEC3A, IDO1, UBE2S, IFI35, H2AZ2, TAP1, TGFA, APOBEC3G, DUSP5, OAS3, IFI44L, CXCL10, CD93, GCH1, PML, SP110, SERPING1, PGM1, H2BC21, EPHB2, IER5, STAT1, GDF15, CENPF, IRF4, IFITM3, ACTA2, PRC1, PLK2, PRKCB, MX2, CR1, LAP3, MEF2C, TREM1, P2RY13, DHX58, IFIT3, EGR1, TCF7L2, OAS1, HOMER1, ADA, ATP10A, ABCG2, IFIT5, ICOSLG, HERC5, IFIT2, OASL, IL7R, IFRD1, LY6E, PMAIP1, LGALS3BP, CXCL8, IFI6, MX1, ASAP2, PLXNA2, KIF15, HMMR, TAP2, AIM2, RIGI, SORL1, ACOX2, SELL, CLEC3B, EIF2AK2, TRAF3IP3, RUBCN, MMP12, CENPM, DDX60, NUSAP1, ISG20, IFI27, ZBP1, FGL2, PLSCR1, RUNX3, IFITM2, TTC3, TNFSF9, ALOX5AP, IFIH1, IFITM1, HERC6, PCLAF, IRF7, TK1, PRKDC, ALDOC, CFB, APOBEC3F, RTN1, TNFSF10, CDC42EP3, NRGN, GINS2, GBE1, CD80, HCAR3, EXOSC7, OAS2
Column: 41598_2017_5566_MOESM13_ESM.xlsx-Upregulated_genes-Unnamed_1
Caption: A complete list displaying the distribution of DEGs is shown in the Supplementary Table **S12**  Table S12

Genes (90): RPL10A, SAMSN1, RAB38, FCN1, IDS, EEF1B2, CYBB, DHFR, ARL4C, DTL, IL10RA, EIF3L, VCAN, MARCO, DHX58, NRGN, RPL5, CR1, SPP1, RNASE6, NAP1L1, CENPF, INSIG1, TENT5A, SQLE, ASGR1, MXI1, CD52, ALDH1A2, IL16, SEL1L3, DHCR7, CSTA, CYBRD1, DHRS3, MCM2, ACOX2, TBXAS1, HMMR, NINJ1, H1-0, IGF1R, RAB27A, ARRB1, CDA, ALDH5A1, PIM1, LILRB4, HK3, PRNP, ACO1, APOC1, TREM1, PDCD4, CYTL1, NINJ2, TRANK1, RPS8, CLEC5A, LAMP1, CLMN, NPR1, AKR1C3, S100A8, EIF4B, ZWINT, AP1S2, MSMO1, GINS2, PILRA, PCLAF, ABCC3, LTA4H, SECTM1, OSBPL1A, TK1, MAN1A1, KIF15, FBP1, FADS2, TYMP, FCGR1A, GPNMB, ADD3, AMPD3, PRC1, CKAP4, SERPING1, NUSAP1, JAK2
Column: 41598_2017_5566_MOESM13_ESM.xlsx-Downregulated_genes-Unnamed_1
Caption: A complete list displaying the distribution of DEGs is shown in the Supplementary Table **S12**  Table S12

Genes (50): ADA2, LIF, E2F1, FABP9, PIMREG, MDM2, OAS1, ATM, DNA2, LOXL3, HERC5, TRIM22, ITGB7, TARDBP, MX2, TSPAN10, CXCL10, LIG1, CDA, ADAT2, IRAK2, ADARB1, CXCL11, OAS3, ISG15, RNASE4, APBB1IP, CXCL8, SDSL, AK5, ADA, CES1, IL1A, RCBTB2, ADARB2, HAVCR1, TOM1L1, ITGA4, TCP1, MMP9, APOBEC3B, ADAR, TRIAP1, CD44, OASL, GULP1, ALDH2, GBP1, GGH, GLUL
Column: 41598_2017_5566_MOESM11_ESM.xlsx-Target_genes_siRNA_sequences-Unnamed_4
Caption: The complete list of siRNAs used for transfection can be found as Supplementary Table **S10**  Table S10

Genes (439): CCL22, C1S, LAPTM4B, FAM43A, SERPING1, HRH1, WDR88, TCAF2, CCL14, IL10, SLC25A28, IFI35, TRIM69, CLEC4A, FAM216B, EDN1, CCL5, XAF1, CD163, INHBA, CFB, SSTR2, IL32, IL7R, XRN1, FREM1, IGF2BP3, GADD45G, FBXO24, OR2AE1, MYPN, CFAP263, CLEC7A, C5AR2, GPD1L, ZNF341, GSDMB, CXCL16, RGS18, BIRC3, RIPOR2, SPTLC3, VEPH1, PTGS2, ADD2, MFAP5, CUBN, IRF1, FAS, CD86, MAF, CD80, IL12A, ADAM19, LAYN, TIPE3, ARHGAP42, CCR7, PSMA2, OSBPL7, EPHB2, SRPX2, CLIC2, ISG20, PSME2, IFIH1, EMILIN2, UNC13A, C1R, SLC22A15, S100A4, FGL2, SLC6A12, CARD9, CD1C, HERC5, HSD11B1, MUC12, GALNT18, IL1R1, APOL6, FN3K, CXCL10, SLC7A5, PIWIL2, APOBEC3A, CD1A, FN1, FGFBP3, SLAMF7, PDGFA, SCO2, TLR5, MPEG1, KRTAP5-9, TYMP, CD180, NFKBIZ, CXCL9, APOL3, PLIN4, MAP4K1, PON2, SLC27A4, MAPKAPK3, CCDC102B, ANGPT4, SLC31A2, KIF21A, CCL17, CD302, PPFIA4, UBE2L6, TPM2, ELOVL2, GSTP1, STAT3, IL36B, CXCL8, ZNF789, PLA1A, P2RY13, H1-1, SLC22A16, PLAU, CLEC10A, ARRB1, PTGS1, SOD2, POGLUT3, BMP2, AASS, CXCR2, GUCY1A1, IRF7, SRD5A2, LAG3, ITGAL, ADK, SNX10, ITM2C, SLC35G5, CCL20, PSMB9, ESCO2, COLEC12, ESPNL, CERK, AK3, PELP1, STAT1, TPST2, IFI44L, CCL4, ADAM32, ACOT6, MYO7B, LIF, CYB5R2, UNC13C, TAFA4, IGF1, TREM1, LTA4H, RAMP1, TMEM216, MATCAP1, RAB36, ENDOD1, SLC35G1, MSR1, CPS1, FPR2, RCN1, PFKP, SNCAIP, FCRLA, SEPTIN4, ATF3, PALLD, LIMK2, PHACTR1, TAS2R46, CACNB3, TNFRSF9, AIM2, MLLT11, SELENOP, NTN4, KIF17, CHN2, PTX3, SLC12A8, COL11A2, CD1E, MCM4, CDKL1, EMILIN1, MX1, GAS7, RGS22, COL5A3, CCL19, RHCG, VCL, SYPL2, LIMA1, DUSP6, P2RX6, ADAM28, OAS1, P2RY14, P2RY11, CD38, ALDOC, MS4A4A, CXCR4, GSG1, CD5L, TLR2, MORC4, SHPK, XDH, LILRB1, APOL1, PIM1, TLR4, BOP1, ETV7, ANKRD22, CLEC4D, PLCL1, GPN3, CHI3L2, FABP9, BATF2, TTC39B, STX11, PPM1K, IFITM2, TMEM97, LIPA, TMEM45A, PCNX1, MAP9, PFKFB3, COL23A1, CASS4, SLC38A6, TGFBR2, GPR84, SNAI1, BZW2, CD36, APOL2, CXCL11, F13A1, PLA2G4A, ADAT2, PLAAT4, KLF4, CCL15, HEXB, PFKM, CCL24, CASZ1, HS3ST1, NHERF4, MRC1, HESX1, LARGE1, CCL23, SPINT2, DUSP22, FOSB, CA2, TUBA4A, GBP2, VWA5B2, PCDHGC3, HLA-F, DYNLT2B, VCAN, CD40, SOCS3, PRR5L, NAMPT, IL15RA, GCH1, RHBDF2, DUSP10, PARP14, TAP1, SAT1, SLC9A2, CCDC167, IFI27, ALOX15, OAS3, IDO1, OASL, ZNF90, GBP5, CGNL1, PAWR, MMP12, DHRS13, SRCIN1, TDRKH, STARD4, CXCR1, IFIT2, EFR3B, SEC14L5, SCD5, KLHL26, MANF, WARS1, IL15, LYPD5, TNF, EGR2, MUSK, IFITM1, KYAT1, GBP1, DNAJC5B, AK8, FSCN1, GBP4, ISG15, LAMP3, IFIT3, OAS2, BAALC, NMNAT3, IL36RN, BCL2A1, KCNA10, KCNK6, ACOT11, MTMR11, HNMT, MAOA, PLK2, GARIN4, ADAMTSL3, ACOX2, MUC1, GPC3, SLCO2B1, LPAR6, TOMM20L, SEMA5B, ARHGEF28, HS3ST2, FOXQ1, GCAT, MS4A6A, RSAD2, TNFSF10, SLC4A7, CTSC, SORCS1, KANK3, USP18, CRELD2, SLCO5A1, TNFAIP6, IGFBP4, LRRK2, SLC2A6, TGM3, ITGB7, PDE4B, ALDH18A1, CDR2L, THNSL1, CYRIA, PAG1, GK, CCL18, CWH43, SEMA4B, PPM1E, GATM, LRP8, PTPRN2, INO80C, PAQR4, TMEM106A, NFIB, S100Z, CRIP1, IL12B, ABCG2, OR6K2, GJA5, MYO7A, SRA1, ATAD3B, CCL3, PPP1R14A, IL2RA, IL16, PRSS36, CCNB3, NOD2, PTPRG, RPAP1, IL6, FCRL2, PRKAR2B, FZD2, RTN1, TRIM10, SNTB1, CD209, TGFBR3, TGFBI, REPS2, CCL13, OPTN, FGF7, VAMP5, TIPIN, MFNG, SPHK1, CLIC6, CCL2, RRS1, GDPD5, PCED1B, LYNX1, CMTM8, DNAJC30, CYBB, EFNA1, ORC1
Column: 41598_2017_5566_MOESM10_ESM.xlsx-HSAneg_36_hpi-Unnamed_1
Caption: HSApos and HSA-neg MØ at 6 dpi (Fig. S5C to F and Supplementary Table **S9**)  Table S9

Genes (1353): OSBPL10, CDKN3, EBNA1BP2, NUDT15, TIPE3, FARSB, SIPA1L2, AACS, HTR1F, KYAT1, STAC3, S100A16, MEI1, CABP4, TMT1B, SHC4, LARGE1, SLFN13, ANO2, RGS13, IL2RA, STRIP2, F2, GAS7, FCRLA, NCAPG2, ANLN, CDC45, TEX14, BRCA2, MAP2K3, TAMALIN, RHOH, SPATA18, IRF7, RFTN1, PLAAT4, DARS2, ENO2, ADTRP, GP6, ACTA2, CD300E, CKS2, RBM11, MDM2, SLC6A4, NUDT5, PAQR4, SERTAD2, TRMT13, FFAR2, POP1, CDK20, PDE4B, SPRY4, COL5A3, FBP2, PELP1, CEP152, TOMM34, ATP8B1, MYH15, MAPDA, CACNA1A, VRK1, GCH1, LIMA1, FKBP4, H4C1, IL1RN, PPA1, CCDC18, CD79B, POP5, ULBP2, SLAMF7, PPM1K, TMEM71, RECQL4, P2RY12, HDX, SPTBN5, ATAD2, STK26, ACYP1, LAMP3, FANCB, KLRG1, SCO2, CNKSR3, CCL2, CAMK1G, CCNB1, SKA3, CDC25B, PCDH12, AMELX, MTMR11, OR6K2, KIF20B, IL1R1, SCMH1, EME1, NOP2, TOR1B, DOCK10, ITGB7, ZNF620, MFNG, CCL24, HMGB2, DGAT2, KIF22, CENPK, MAML2, THOP1, MYO7B, CENPF, KNL1, SPDL1, VCAN, URB1, INPP5F, TACC3, MYBPC3, TMEM154, INSYN2B, PPM1D, CCL13, FAM111B, DNAI3, COL5A2, GAPT, CTU2, SLC36A3, ERCC6L, CLEC5A, UBE2T, MS4A4A, CA2, GBP4, ROBO2, SLC41A1, ITGAL, MPZL3, HRNR, STIL, COL7A1, KIF2C, TAF3, POMC, MAMDC4, SYN2, SIGLEC10, PIMREG, BAG3, APOL2, CDKN2C, NUSAP1, CHRNA2, PXMP2, CLIC2, ATAD3B, IL1A, MSR1, TIMELESS, EAF2, DEPDC1B, SEMA3D, SPATA12, LIMK2, IDH3A, PRELID2, EGR1, SWT1, ATL1, LAG3, ADAM28, TOP2A, CD302, COCH, H2AC11, TMPO, MYO1A, GAS2L3, IFNB1, IFIT2, IL12A, PFAS, GBP5, TDRKH, NT5DC2, BLM, CLEC4D, CARD11, EDA2R, H3C8, ZSCAN5A, NOCT, PRRT3, IFT56, ASPM, XRCC2, KRT18, ASPHD1, ARHGEF10L, CWH43, RFC4, HCFC1, CD93, APOBEC3D, RDM1, CKAP2, LOXHD1, TRIM69, GCNT3, ASRGL1, BZW2, ICAM3, TGM1, PSMA2, NEK2, TNFSF8, MACC1, NCAPH2, IQGAP3, SAE1, APOBEC3F, DAW1, MAP1B, QPRT, CLEC7A, CXCL2, H2AC17, PPP1R15A, LTA4H, CARMIL1, SOCS3, PKD2L2, COL4A2, CD180, COX4I2, PIF1, VWA7, SLC10A1, PLK1, HSF5, H3C3, OAS2, TMEM216, ADAT2, KNTC1, MDC1, TSPAN5, FCHO1, GNAT3, LRRCC1, SYTL4, CDCA3, TRIM59, GALNT18, RUMY4, MNDA, ACOX2, RASAL3, TMEM107, STAT1, TNFSF15, KLF4, DHX37, KIF14, WDR90, TGFBI, FOSB, SHE, CXCR1, IFITM2, INHBE, TUBA1B, IL7R, SPTA1, SELENOP, SAPCD2, CYSLTR1, H2BC9, NDC1, HJURP, TLR5, AQP6, AURKA, CASKIN2, DPYSL3, HMGB3, NEDD9, MCM8, NAP1L5, IGHMBP2, MCF2L2, ARHGAP26, STARD4, FUBP1, RRS1, PTK2B, MCM10, PCNX1, HES1, MEF2C, ATF3, SV2A, MAFF, LRRC25, CUX2, HNRNPM, GINS1, WDR62, LYSMD1, FERMT2, CENPO, OR6K6, H2AX, PFKM, KIF4A, ZBTB26, ZNF165, DSP, MTFR2, MUC1, DNMT3A, MYBL2, UBE2L6, BOP1, OXCT1, DUSP6, IFIH1, CYRIA, CCR7, REPS2, VWA5B2, IDO1, CENPE, H3C7, ADA, CLIC6, PHLDB1, MRPL42, STAT3, HELLS, FABP9, QTGAL, TRIAP1, EZH2, ITGA7, HASPIN, HGFAC, APOL3, UBE2C, WLS, SOD2, CCDC121, TELO2, H3C11, ARC, TNFRSF10A, CHN2, LRP8, PTX3, CNKSR2, GATM, NRGN, CD86, CENPA, DUSP10, PLEKHG3, CARD9, RGS5, PRKCB, ENDOD1, MANF, CD1C, HCAR2, HNRNPA2B1, GNG2, DTNBP1, CSPG4, PLA2G4A, ERI2, SKA2, PCDHGC3, STING1, LIF, CEP128, TLR4, SLC22A16, IL1B, IFITM1, CXCR2, FDXR, CDT1, H2BC21, FOXD4L1, IFT80, FANCG, CCL5, GPSM2, CCN4, SIGLEC5, ANKRD22, NFKBIZ, CLSTN3, HLA-DQB1, UGT3A1, TCF19, DCAF13, ZNF367, PARPBP, ZNF695, ISG20, SLC35F2, TRIM54, IKBIP, CXCR5, ADAM30, PMFBP1, GBP1, NUP210L, DUSP8, IL20RB, IRF1, SLC22A15, P2RY14, BUB1B, TUBD1, CIMIP2A, H4C6, PDP1, DNAJB11, TIGD7, ADAMTS6, RCN1, RPSA2, CD40, KIF17, DNA2, NMNAT3, SMC4, KLHDC4, GEM, DGKA, GUCY1A1, RUVBL2, AMIGO2, FANCI, SEC61A2, PPP1R14A, FHAD1, IL15RA, OPTN, COL15A1, CIP2A, TGFBR2, RARG, DSCC1, CR1, ARHGEF28, H2BC11, AKAP12, WDR76, GPR84, OR52K2, PLEKHG1, ZNF850, HS3ST2, DUSP5, ADORA3, PLK2, BCL2L12, XRCC3, FOXQ1, SRA1, OXTR, H1-5, NFKBIA, FXYD2, CENPM, GSG1, RRP12, SMC2, KIAA0586, CERK, NCAPD3, FCAR, HACD4, LYPD1, SAMD13, PLIN4, STXBP4, ANGPTL2, HSPA2, MCL1, ZNF682, EPHB2, SGO2, WARS1, DNMT1, GINS3, TSPOAP1, CDC25C, CFAP58, PABIR2, TRAIP, P2RY13, S100A4, SLC4A7, S100Z, UBE2S, SPRED1, HBEGF, QSOX2, WDR54, IFI27, ANKRD23, ABLIM1, PGBD4, LYPD5, TMEM106C, CCL20, SNRPF, ADRB2, OAS1, PRR5L, IGFBP4, FGL2, APOBEC3B, ZSCAN20, WEE1, NOD2, LAMB3, TULP2, SLC25A28, TUBA4A, ZNF502, MYO7A, FLT1, LILRB1, TGM3, LRRK2, FBXO46, CMTM8, ACVRL1, ZNF726, COMMD4, CEP55, CTSV, S1PR4, PELO, GRM2, CD200R1, AURKB, AP1S3, CLPB, H3C13, CCR9, CEP72, CFB, MYOZ1, ITPRIP, PLCE1, CXCL10, FAM13B, MAGEF1, MTBP, MID2, NOP58, ZNF157, RAB17, IL15, PON2, TTLL11, MYO1G, NUF2, POLG2, AHI1, SCLT1, ECD, NME1, ZRANB3, ALDH18A1, C1R, PHACTR1, EGR3, P2RY11, LMNB1, CHAF1A, SDF2L1, PROCR, PTPRN2, SGO1, H2AZ2, ALOX5, CCDC34, NOMO3, BCL2A1, TNF, SP110, POLE2, CCDC74A, LIPA, C1RL, ZNF90, MLXIPL, ADK, GFOD1, MASTL, OAS3, PPARD, GPATCH4, CENPN, PTGS1, ADAM19, SLC31A2, RAD51AP1, THBD, H4C9, DROSHA, WDR74, ATP10B, TONSL, KIF23, DNAJC9, BLNK, SLC25A25, HIP1, PWWP2A, LILRA1, IFIT3, MFAP5, EDN1, DHODH, RFLNB, SLC16A7, TROAP, IL10, SFPQ, H2AC12, CDC6, PPCDC, GMNN, ANKRD35, CXCL9, CLEC4A, KPNA2, MCM7, PSMC3IP, NOSTRIN, RTTN, UNC45B, ACSL5, SLC9A2, ESR1, ARHGAP33, CCDC138, AQP5, EXO1, HLA-F, SLCO2B1, BORA, ZNF343, H3C10, RUVBL1, STX4, ITGB3BP, GPRC5A, COL22A1, BBS7, PRDM15, CCL15, EXOSC7, KIF24, PRUNE2, TNFSF10, ZAR1L, ENC1, SLC35F4, OTUD7B, CRIP1, NEURL1B, IPCEF1, CCL4, TPST2, NET1, FBXO5, LRR1, SLC51A, FAS, RFC3, SCN8A, CCL18, SLC60A1, LAYN, SELL, TTK, H2BC18, CSRNP1, GAS6, IER2, ZNF697, PARP14, GPR156, HS3ST1, DNASE1L3, SCG2, POLR3D, MAP4K1, KLF7, CD1A, PHLDA1, IL12B, APOLD1, COLQ, DYNLT2B, RPF2, PLCXD2, CRISPLD1, POC1A, SNAI1, STX11, APBB1IP, ARHGAP11A, EMC9, ZNF519, POLQ, CALB1, SLC38A6, GINS4, UTS2B, H2BC15, SLC25A22, PTGFRN, HNRNPH1, OR6N1, PLXNA2, SLC22A4, ANK3, HMMR, CEP83, SERPINI2, RARA, TRIM55, ZNF433, TIE1, IFI27L1, IL23A, CLIP3, CRELD2, EIF2AK3, DBF4B, TSPYL2, IGF1, HIRIP3, CKAP2L, RUMY1, ERBB2, NR1D1, GTSE1, H2AC14, SLC6A12, ZNF442, PCLAF, SPINK8, DNAH6, RHOB, PLEKHA7, ISG15, TRIM14, ZNF441, HNMT, LIN9, PPME1, RNASEH2A, CCP110, DNAJA4, BIRC3, PRSS22, MAPKAPK3, TMEM131L, HDAC9, PLAAT3, ABTB2, TUFT1, ITGA5, CENPU, GLDN, PPFIBP1, PRAG1, IL1RAP, CDCA2, H3C1, MAST4, RSAD2, SACK1G, GNAL, FANCM, SCD5, ZNF462, SLC25A19, ISYNA1, HSD17B6, SLC20A1, OLR1, RGS18, SAT1, CACNB1, PTPRE, CSF1, SMC1A, CD70, FHDC1, PPM1E, E2F1, AIM2, ZWILCH, PLAU, APBB1, CDC42EP3, ORC6, HSPA4L, RUMY2, TK1, CPS1, OASL, OSBPL7, F3, GOLGA7B, ROBO3, ZNF878, ETV7, SORL1, CCDC167, LAPTM4B, TESPA1, ZNF583, PLA1A, GBP2, IL21R, GINS2, RPA3, E2F2, SERPINE1, TRAF3IP3, CD38, TIMP4, NYNRIN, SYNE2, PRR11, H4C3, ITM2C, PTGS2, HAVCR1, USP18, BRIP1, GOSR2, PSMB9, LAT2, EMB, OCIAD2, EFNA1, CCDC86, H4C4, ZNF93, FPR2, MPHOSPH9, GGH, FANCA, FBXO16, OTUD1, IGFN1, CCL7, ETS2, HMGN2, PIWIL2, SEPTIN4, PIM1, CXCL8, CCDC28B, DDO, DUSP22, SLC12A8, NAALAD2, ZNF334, TSPYL4, GEMIN6, HMGB1, SLC2A6, SKA1, ZNF778, GMPPB, POLH, TLR2, CD1E, FRMD3, DONSON, CDC25A, G0S2, PHF19, NES, E2F7, PRKD2, EMILIN2, HEATR1, SLC60A2, TAP1, ARHGAP11B, HAUS5, MAOA, PGM1, IFI35, GPC3, DDR1, ARRB1, GSS, EHBP1, ZNF507, CLEC2D, KIF15, FAM216B, HSD11B1, SNTB1, TNNI1, GARIN4, CHML, LRRC28, PRKAR2B, FKBP14, PRIM1, ZNF215, RRAD, SPC24, CD163, DLGAP5, PKMYT1, FAM43A, E2F8, FOXM1, ATP6V1E2, MYBBP1A, HESX1, PRDM7, MND1, ZNF480, SLFN12L, FZD6, PLEKHG7, IL6, ERAP2, ZFP37, H2AC16, RUSC2, TAS2R43, TYMS, BATF2, CCNB2, ABCA6, HERC5, TAGAP, FOSL1, CIT, NDC80, PALLD, CD226, OVOL1, PIDD1, ALOX15, TMEM217, H2BC3, AEN, DGKG, ESCO2, LYAR, PATL2, TNC, MELK, SPOCD1, CLCN4, DYNC2I2, RFC5, AGBL3, HNRNPH3, NHERF4, CTNNAL1, DEF6, EGR2, F13A1, DHFR, IL32, ABCG2, HSPA5, ZBBX, H2BC17, PSME2, MPO, RHCG, CDKL1, IER3, SNX10, PMAIP1, ADD2, ASCC3, MARCHF3, ASAP2, KIF20A, NEMP2, KIAA1210, CCDC134, HCAR3, GIMAP6, DTYMK, GPC1, CPAP, PIM3, CHAC2, CENATAC, ITGA4, IQCN, ZNF439, IPO4, ZNF275, POGLUT3, INCENP, MGAM, DSE, LIG1, MFGE8, TNFSF14, CDCA5, RASSF2, SYPL2, CTSC, AARSD1, TUBA1C, H1-6, CTTNBP2, KCNK6, TNFAIP6, PLK4, LIPG, IRAK2, PHACTR4, ECT2, ITPR3, TYMP, POLA2, CCT7, FICD, MOB3B, CD101, INO80C, B3GNT5, SMG5, MBOAT2, IL12RB2, TNFRSF10C, CKS1B, DPYS, DIAPH3, SCIN, SEC14L5, XKRX, CCHCR1, SHOX2, HOMER1, MRC1, MDGA1, CDR2L, IFI44L, TNFAIP3, CDKN1A, KANK3, GEN1, FANCD2, CCNF, ZFP57, PDE1B, ZCCHC14, BCCIP, MAF, SHPK, C2CD3, SLC35G6, AQP3, S100A5, KIF11, CEP290, ARHGAP6, ATP10A, CHI3L2, SDSL, FBN2, ALOX5AP, NDRG1, VPS37B, DCTN3, CXCL11, PRC1, SPINT2, H2BC14, MMACHC, ATP8B2, SRD5A2, CCL3, ATAD3A, RPGRIP1L, ZSCAN31, CENPP, RIOK1, NOL9, SGPP2, SASS6, ACOT6, CCL22, CAMK1, SASH1, PRKDC, ATAD5, RFC2, H2AC21, ANP32E, DERL3, HSPH1, NEIL3, CENPV, ADORA1, KIF18A, HRH1, CHTF18, RAMP1, ZNF546, ACP3, CEP78, GLB1L2, SULF2, CDH13, PFKP, GADD45G, BIRC5, FN1, MXD3, RAP1GAP2, ZWINT, KDM4D, BRCA1, SLC37A3, RPAP1, ADAM12, DDX39A, DNAH2, PSRC1, SCRIB, CLEC10A, GBE1, TAS2R46, WDHD1, STMN1, H2AC13, H1-1, CCDC61, RCCD1, VWF, SPHK1, GK, LRWD1, INHBA, LMNA, PLEKHA6, CXCL16, NEMP1, DNAJB5, S100A2, ACOT11, CD36, EAF1, TRIM66, CCL19, VAMP5, POLA1, CASS4, CREB5, HLA-DRB5, DOC2A, CLSPN, CD163L1, CD209, MORC4, GSTP1, SORBS1, C1S, CYB5R2, CSTF2, SIK3, FIGNL1, PAG1, SLCO5A1, ADGRD1, SLC30A3, PFKFB3, GDF15, PDGFA, CD5L, FEN1, CCDC152, IL36RN, TTF2, EGFL6, XDH, LIPN, DDX11, XKR3, TGFBR3, MRPL52, H3C2, LMNB2, CHCHD4, OR10AD1, COQ3, GJC1, FZD2, RAD51B, NUDT13, YES1, MLLT11, TIPIN, RRP15, NCAPD2, EXT1, H2AC4, APOBEC3A, ORC1, PRSS12, MAP4K4, VEPH1, H3C4, CGAS, LPAR6, GULP1, HPRT1, CCL23, POLR2H, CD80, FAM111A, CFL2, BEND5, NLRC5, DDX10, FSCN1, DOT1L, RRM1, MNS1, SLC7A5, MYORG, TMEM45A, NAMPT, XAF1, TNFRSF10B, AIF1, ZDHHC19, MEFV, MCM4, MX1, MYBL1, SERPING1, EIF2B3, TRIP13, REEP2, RGS12, MYH10, METTL4, SCAMP5, GDF9, CCL14, RHBDF2, H4C2, SCN7A, BARD1, RINL, GTSF1, APOL1, SPC25, CDCA8, DTL, VCL, H4C13, PTPRG, HEXB, KIFC1, ZNF425, TTC24, PTCH2, SACK1D, DNAJB4, ALDH7A1, TMEM97, TIMM10, APOL6, TPX2, LSG1, TMIGD1, GREB1, GPN3, LRRC18, EPHA2, RAD54B, ZNF789, IL36B, PNPLA1, GPATCH11, MS4A6A, PPIL1, ESPNL, ZNF576, PIGR, ESPL1, CENPI, CCDC150, SART1, CARNS1, HMGCS2, STXBP5L, CCNA2, ENTPD7, NUCB2, TRIM9, FBXO15, ASF1B, CYBB, INPP1, CENPW, CCL17, CXCR4, STON2, UTP20, DNAJB13, DDB2, GPD1L, RPL39L, TLR7, AK3, TTPAL, XRN1, ACAP1, PBK, RIPOR2, GJA5, SLC16A14
Column: 41598_2017_5566_MOESM10_ESM.xlsx-HSApos_36_hpi-Unnamed_1
Caption: HSApos and HSA-neg MØ at 6 dpi (Fig. S5C to F and Supplementary Table **S9**)  Table S9

Paper: PMC5507862 (part 3 of 4)
